Gene lists read by software from the paper's tables and supplementary files (Rummagene). Names were converted to human gene symbols, whatever the organism studied; row order is not kept.

Genes (12): WWOX, CNTFR, TFAP2C, CARM1, LMNA, HSPB1, EGR2, XRCC6, UBA5, OTUB1, STMN1, RASA4
Column: 41419_2022_5478_MOESM10_ESM.docx-0-Protein
Caption: found that HN1L protein potentially interacts with transcription factor AP-2γ (Fig. S6A and Table **S3**)  Supplementary Table S3

Paper: PMC9729194
